Paper: PMC4261608
Source: Rummagene, which extracts columns of genes from supplementary tables. Genes are given as human symbols even where the study used another organism, and not in the table's order.

Column: v1.xml-Table_1-Unnamed_0
Genes (20): CDC5L RCC2 HDAC1 PGRMC2 KDM1A NOP58 LMAN1 LRRK2 CAT RHOA ITGB1 WTAP ITGB5 POR SLC1A5 PRPF31 PRKDC SLC3A2 FBL ESYT1

Column: v1.xml-Table_2-Unnamed_0
Genes (12): TMPO STX16 CCDC6 HNRNPC HLA-A SYNCRIP P4HA1 HDLBP CNBP CUX1 SERBP1 TPM1
